Paper: PMC12166899
Gene lists read by software from the paper's tables and supplementary files (Rummagene). Names were converted to human gene symbols, whatever the organism studied; row order is not kept.

Column: main.nxml-Table_3-Regulatory_status
Genes (24): MLXIPL, CBX6, NR1I3, SMAD4, GATA2, KAT5, NR3C2, NCOA1, RORA, FOSB, RARA, ERCC3, TRIP6, SOX9, CASK, TSC22D3, FOSL1, ERCC2, TWIST1, RARB, KLF5, MECOM, VDR, KMT2A

Column: mmc2.xlsx-Table_S1-Supplementary_Table_S1_The_list_of_markers_genes_for_analyzing_ssGSEA_scores_of_immune_signatures
Genes (10): CD79B, HVCN1, BACH2, BLK, RALGPS2, BANK1, BTLA, FCRL1, CD79A, FCRL3

Column: mmc2.xlsx-Table_S1-Unnamed_1
Genes (6): IL4, IL5, FOXP3, CTLA4, GPR15, IL32

Column: mmc2.xlsx-Table_S1-Unnamed_3
Genes (6): LGMN, HS3ST2, GPNMB, CLEC5A, MMP9, FUCA1

Column: mmc2.xlsx-Table_S1-Unnamed_4
Genes (8): EVI2B, MEGF9, SELL, NLRP12, TRANK1, MNDA, PADI4, KDM6B

Column: mmc2.xlsx-Table_S1-Unnamed_5
Genes (29): KIR2DS4, HSPA4, LILRB5, KIRREL3, CNPY3, CSF2, SLC7A7, TSLP, MICB, FOSL1, CD101, NFATC2, ICAM2, CRTC3, KIR3DL2, LAMP2, CRTC2, CREB1, CNPY4, UBASH3A, KLRG1, KDM4C, IL32, BTN2A2, CD109, SDCBP, HSPB6, KIR3DL1, NCR1

Column: mmc2.xlsx-Table_S1-Unnamed_6
Genes (9): PTCRA, GZMB, PLD4, CXCR3, IL3RA, PHEX, IRF8, CLEC4C, IRF7

Column: mmc2.xlsx-Table_S1-Unnamed_8
Genes (64): TMPRSS6, LAYN, HS3ST3B1, LIMA1, SLC35F2, ADPRH, CHST7, IL1R1, CASP1, TIGIT, ICOS, CCR8, RRAGB, GCNT1, CTLA4, NETO2, BATF, ACP5, NDFIP2, AHCYL1, RNF145, ANKRD10, SSTR3, ETV7, LTA, NFE2L3, IL1R2, ERI1, TNFRSF4, NPTN, LAX1, JAK1, HTATIP2, CHRNA6, TMT1A, CD274, SSH1, ZBTB38, TRAF3, NFAT5, CTSC, ADAT2, IL21R, IL12RB2, CD177, TNFRSF18, TFRC, VDR, ZNF282, CSF2RB, LAPTM4B, PTPRJ, MAGEH1, CADM1, NAB1, CSF1, HSDL2, CHST2, GRSF1, THADA, BCL2L1, KSR1, TMEM184C, SOCS2

Column: mmc2.xlsx-Table_S1-Unnamed_10
Genes (32): CD6, CHRM3, COL4A4, GFPT2, FURIN, GAB3, TBX21, COL23A1, F12, COL5A3, B3GALNT1, ADAM8, ALCAM, CLEC7A, DAB1, CD47, AHCYL2, CD7, DOC2B, GATM, CFHR3, GPR25, CD70, HSD11B1, BBS12, BST1, CD53, CD52, CD59, CD151, EMP1, CD48

Column: mmc2.xlsx-Table_S1-Unnamed_11
Genes (27): CSRP2, DUSP6, GATA3, DNAJC12, LAIR2, PDE4B, EVI5, DAPK1, RBMS3, GSTA4, DHFR, ASB2, TMPRSS3, PLA2G4A, DLC1, RNF125, NRP2, HELLS, PHLDA1, CENPF, IL26, RAB27B, OSBPL1A, GNAI1, CDC7, CXCR6, LAMP3

Column: mmc2.xlsx-Table_S1-Unnamed_12
Genes (17): HIVEP2, MBP, DAZAP2, UPK3A, IKZF1, CFL1, ANXA5, TEX264, ATP6V1B2, MMP15, ACTG1, ASGR1, CD1D, CTBS, MARCKSL1, PNPLA6, CFP

Column: mmc2.xlsx-Table_S1-Unnamed_13
Genes (18): DES, FAP, ACTA2, COL1A1, COL6A2, THY1, PDGFRA, COL1A2, DCN, COL6A1, TNC, FN1, VIM, CSPG4, POSTN, PDGFRB, COL6A3, S100A4

Column: mmc2.xlsx-Table_S1-Unnamed_15
Genes (27): ADAMTS12, ABCA1, IL17A, ABCB1, IL23A, IL17RE, IL17F, CA2, ILDR1, C2CD4A, IL17RC, IL17C, CEACAM3, ANKRD22, DRC2, ANK1, TNIP2, C2CD4B, SH2D6, LONRF3, CCR9, CD40, CAMTA1, PTGDR2, B3GALT2, IL17RA, IFT80

Column: mmc2.xlsx-Table_S1-Unnamed_17
Genes (16): P2RY14, DEPDC5, DAPK2, DACH1, NR4A3, IL5RA, PDE6C, ST3GAL6, RRP12, GPR183, PKD2L2, IRAG2, GIPR, GPR65, ADGRE3, FOSB

Column: mmc2.xlsx-Table_S1-Unnamed_18
Genes (35): C1QC, UBD, SRA1, ABCD1, SLA, CD207, TNFSF14, ATP5F1B, SLAMF9, CCL3L3, XPO6, NOS2, SLC25A37, TREM1, SPCS3, CD302, CEACAM8, RAB1A, VNN2, ATP5MG, TREML1, BCL2L1, TNFRSF6B, CCNA1, RHOA, ACTR3, SNURF, ATP6V1A, SIGLEC5, C1QB, CAPG, HLA-DQA2, TNFAIP2, CLEC4C, TREML4

Column: mmc2.xlsx-Table_S1-Unnamed_20
Genes (23): ALDH9A1, CSF3R, CLTB, CAPZA1, PLAU, ALDH3A2, AHCYL1, INPP5F, ALOX15, ALDH1A2, RRAGD, LILRA5, C1orf162, ATIC, ATP5F1A, AMPD2, TACSTD2, RDX, AMT, RAB38, SLC18A2, ACADM, ARL1

Column: mmc2.xlsx-Table_S3-Unnamed_1
Genes (340): SAMSN1, PSMB10, MAP3K11, NAGK, LAT2, YARS2, DYSF, CASP1, OLFML1, PDCD2, COL21A1, CFH, CLEC3B, COL13A1, PHLDA2, SP140L, HNRNPA2B1, ANO3, HLA-G, TSPO, CD48, ATP8A2, CD53, ARHGEF6, SYT11, PDCL, ARHGDIB, DCHS1, RNF144A, IK, ANGPT1, CLEC11A, GLA, CFB, RAB35, SSR4, YEATS2, GJA4, HLA-F, HTATIP2, HLA-E, RHBDD3, TMSB10, KXD1, IFNGR2, MS4A6A, AMMECR1, TNFRSF14, FGR, CRELD1, CSTB, BTN3A1, SEC11A, TRNAU1AP, TMEM184B, SPARC, HOPX, MARCO, ARAP3, TWNK, LIMCH1, EMID1, SLC27A3, MAN2B1, IFI44L, COL1A2, LDB2, LTBP1, IL13RA2, TMSB15A, IFITM2, ADSL, COL15A1, EVA1B, SSPN, TAP1, FRZB, FXYD5, LAMA2, NADSYN1, FAIM, RAB11A, NDST1, CCDC69, TES, CCL5, CINP, TMEM140, MED28, SMAGP, CHST11, FSCN1, PLK2, TLR2, HLA-DRA, HOXB6, ERG, TWF2, AUP1, RPL5, CDKN2C, TMBIM1, PROS1, SGSM3, CD63, MEIS2, IFT20, DOCK2, BOLA1, C1QA, MS4A4A, MATK, CCRL2, MYL6, BAG2, BTN2A1, RRP7A, DMAC2, TIMP1, CPVL, CD3D, GIMAP6, HBB, KDR, SEMA3F, TRIAP1, FCHSD2, LRP3, SLC35A1, NMT2, RBM12B, TIE1, APOL3, MVP, SH3BGRL, ISG20, PTTG1IP, RSRP1, VASH1, ARHGAP15, TFPI2, WFDC2, SH2B3, PECAM1, PDGFRA, ZDHHC14, JAM2, TMEM50A, RHOC, FABP4, PSMD2, RBP1, SLC35C1, HLA-DQB1, TIMP2, MAP2, ZNF573, PRKCH, IFI27, GNG11, ATP5ME, CASP4, LRRC32, NUDT1, MGLL, ANTXR1, BST2, PCDH17, HLA-C, SMC4, RCN3, COL6A3, PLEKHH3, COL3A1, CSPG4, IFITM1, IFI35, MYDGF, ACTA2, LUC7L3, A2M, CSRP2, SP110, ASPHD1, LCP2, C1GALT1C1, ITGB2, MECOM, ECE1, SLA, RPS19, TUBGCP5, FUT1, HDAC1, CALHM2, CDH5, MYD88, DKK3, ING3, ZNF696, GUCY1A1, PSME1, S100A4, TMEM267, LY75, DYNLT1, TLE2, ATP6V0B, ORC6, PPP2R3C, ARFGAP1, GMFG, SELENOW, SCARF1, RAB31, COL4A1, C1orf54, ARHGAP45, AEBP1, GZMB, WAPL, SOX4, POLR2D, IFNAR2, ALOX5, POSTN, IKBKB, SLCO3A1, HCK, HLA-DPB1, TLR1, STK10, ZNF248, HEXA, HOXB3, GNG5, ABCC10, DNMT1, HTR2B, HCLS1, LTF, PPIC, RAI2, RCBTB2, BTN3A3, GZMA, TIMM8B, IL10RB, NID2, ITIH3, GNB2, TCF15, HEPH, GBP2, ZNF528, DENND5A, GAS2, PIK3R3, CRBN, TINF2, CD93, SLC15A3, TMEM132A, GIMAP4, CRIP1, SLC26A2, ZDHHC18, PYCARD, S1PR1, STAB1, CSNK1E, C3, CX3CR1, MICB, SOX18, RIN2, PTPRC, CYBC1, PDE2A, MTCH1, RFX7, SLCO2A1, PARP12, LAPTM5, SNX3, PHACTR2, XRCC1, ITPKB, REEP4, TRPV2, SESN1, GOLT1B, MCTS1, FGL2, NIBAN1, GPR4, MYLK, CD52, GATA2, DAP3, TRIOBP, DSE, CBX6, HLA-DMB, XAF1, PRPF19, EEF1D, RALA, PSMC3IP, MMP7, MICALL2, TMEM208, CHST7, AP1G2, TWIST1, TUBA1B, EHD3, WSB1, TBC1D2, ADAM10, VEGFC, MFNG, CD34, PLA1A, MRPS16, PPP1R3C, ADGRL2, TRAK2, APOBEC3G, WFDC1, ACYP1, ZSCAN16, RPL13, NOTCH1, SOSTDC1, MFSD1, SNRNP70, PRSS23, IFI16, ZCCHC24

Column: mmc2.xlsx-Table_S4-Unnamed_1
Genes (775): ABHD17B, TLK1, DUS4L, TRAF4, FGF1, NUAK2, OSR2, MAPK10, SLC25A12, INTS14, GK, FZD5, CDV3, C11orf58, SUSD6, SIRT1, PNPLA4, XPNPEP2, MT1X, HIBCH, ARF1, AKIRIN1, TM4SF5, SMG7, ACSM3, BDH1, IRS2, DEPTOR, ALDH8A1, BTG2, RIPK4, CALML3, FAM76A, MAP7, NF1, GSTA1, TAF7, CDKN2AIP, YBX3, APOO, COBLL1, CSDE1, ARHGAP19, AVPI1, WTAP, HIPK2, CDADC1, SCGB1D2, GABRA1, HTN1, ARHGEF5, PDK2, GSTA4, FKBP6, SLC13A1, LMAN1, CEL, YTHDC2, THTPA, TRIP6, CEMIP2, SUOX, MAPT, CCNB1IP1, DCAF1, MTARC1, CR2, SLC22A4, ABCG2, NCOA1, PIK3CB, BPHL, HMGCR, TST, SLC22A14, SLC28A1, STAU1, DNPH1, HNRNPL, ADNP2, PCSK1, HADH, RNF41, VRK1, DCN, DHDDS, RETREG1, CDHR5, CLASP2, PEBP1, SLC10A2, ZNF165, GLB1L2, GNAL, BRINP1, PATZ1, CASZ1, CNGB3, CYP39A1, SLC19A2, AFF4, ANK2, TSKU, RERE, SNX27, ARMC8, PPP2R3A, MICU1, CRISPLD2, SIRT3, SOCS3, AQP6, MEGF9, MTHFD2, KIAA0319, RNASE4, TRIM8, MME, WASF3, TSC22D3, MAN1A1, MYL7, ZFR, MAPK6, AKR7A3, ZFX, RSL1D1, ULK4, RAB11FIP2, MPI, SLC7A8, DHCR7, TRPM6, ESS2, TAB2, MTMR3, ESRP2, SST, UBL3, OSGIN1, AOX1, IKZF4, PKIA, GRAP2, ADK, LETM1, ANG, GPD1, SERTAD3, ABI2, MAOA, SLC2A5, DSCAM, TSPYL2, PEX19, RCAN1, DIO1, DNA2, ACSM5, PBLD, LMX1B, RSPH14, EYA2, ZBTB5, C1orf21, GAMT, IL6R, RFX2, RAB28, CDKN1A, MFF, SLC6A16, ARC, WWOX, PLTP, STAU2, CCKAR, NEDD4L, SUN2, ALPL, STAP1, FUZ, ACOT11, LGR4, PCCB, FYN, DNAJC6, NR1I3, DLG1, CPNE3, IP6K2, PNPLA3, CNNM2, ACKR3, FBXL2, CLTB, PDE8A, CMAS, FAM184A, OSER1, FBXO34, SPATA2, PVALB, ELOVL4, SLIT2, TAF13, CYP3A7, WDFY3, BICRAL, GYG2, LPIN1, CIDEB, CLCNKB, TXNRD2, OSGIN2, CREBL2, SLC6A4, C5, TPMT, ACE, SPATA2L, N4BP2L1, PEMT, ALS2CL, OPA1, NDRG1, ARG2, TERF2, OGDHL, RNF38, RPRD2, SCN11A, ASB13, NUP153, SLC6A2, ANGEL2, RIPK1, ECI2, PLAAT2, TBC1D19, H3-3B, CALB1, SLC13A3, CHIC2, SIRPA, SOS2, DARS2, BAIAP2, IL1RAPL2, EDAR, LONRF3, TOM1, UBAP1, RFC1, SQOR, SLC12A3, FTL, HP1BP3, DLGAP1, RBM15B, PHYHIP, HERC3, AHCY, CASK, EHHADH, ALDH5A1, MYO6, VIL1, AP3B1, TGS1, ETFB, IL17RB, GGTLC1, USP2, CHRD, SLC25A44, APOE, NEDD9, RBM38, MTHFD2L, RDX, GREB1, ACE2, CAMK2G, NCS1, STRA6, EIF1B, ACOX2, CYP17A1, SEC23B, BHMT2, GGA2, SPINT1, UBAP2, PPA1, ZBTB7B, VDR, THBS1, BICC1, QRICH1, PRUNE1, SLC35F6, ZNF124, SLC22A13, QDPR, PEX13, ABCB1, BIK, NDFIP1, PNP, CEP104, ACAT1, PCK2, ABRAXAS2, AGBL5, NUFIP1, ZC3H7A, IQCB1, PKP4, FRS2, BLTP3B, SNTA1, ST18, ARL3, COPA, ART4, DHRS12, KAT2B, KLHDC2, ACAD8, SGPP1, FOSL1, NEBL, SLC20A1, MDFIC, ZNF334, ELL, PDLIM5, QPRT, ITCH, ACO2, PRSS3, LZTS3, APOM, TOR1AIP1, TOM1L1, RAB5A, TOB1, ITPKC, SLC4A4, SLC37A4, SPSB1, SLC39A14, FGB, SLC6A13, ATP6V0C, SLC25A14, SRD5A2, FZD6, RORA, LHPP, DDX5, MAGI2, CACNB2, KBTBD11, CYP2B6, LRRC19, SERPINF2, CNTN1, OAT, FAM20B, NNT, SEH1L, TRHDE, APEX1, TERF2IP, PLEKHG3, CPN2, SEPTIN11, RAB11FIP3, PTPN14, AHSP, NR4A2, EPB42, GABRB2, KDM3A, MPST, SUGCT, TNKS, ALDOA, CAPN3, PCNP, USP46, ATP8A1, CCL16, ASPA, APPBP2, PCCA, ZFAND5, MCCC1, NFATC3, ZFPM2, PPP1R12B, AP1M2, NQO1, SPTB, NR4A3, SLC25A46, SLC22A8, PLAGL2, PCK1, ERLIN2, TECTA, DYRK1A, ERCC3, MAPK1IP1L, ACAA2, TMEM11, ACSS3, NRXN1, CA2, KLF5, COX7A2L, ACAA1, AGT, EPYC, PCBP2, CCN3, SPX, CYB5R2, BMP7, TUB, GCLC, CACNA2D1, LGMN, CCN2, MKRN2, RBBP8, ZNF274, PSAT1, MAPKAP1, CYP4A11, ASPH, ZSCAN18, PALS1, SCMH1, MYO5C, WEE1, DPP6, ICE2, MMP28, TREH, ING2, HPD, GTF2IRD1, SMAD4, PPP6C, S100A2, SLC44A4, RBP4, APOD, AKR1A1, CALML4, RIDA, ARID5B, CRYL1, TOGARAM1, RAB11B, CCT6B, SERPINC1, BHLHE40, CERK, PRDM4, SERPINA6, ELK1, TUBAL3, ALAD, MRPL44, EML4, INSIG1, PLG, MCM6, CWC25, EGFR, SH3BGR, CDC42EP2, NOCT, SEMA3B, PDE4B, CYP3A5, POLR1F, SLC6A8, IQSEC2, TEX30, ARIH1, PUM1, MAP3K13, CSRNP3, HTRA1, OSBPL9, FBXL5, CR1, PPP1R3D, MINPP1, ULK1, ATP6V0A4, SLC25A40, ADCY1, APBB1, ADIPOR2, NPL, ETNPPL, EIF6, OSBPL10, SLC7A7, ACSF2, CA12, AGAP1, MT1G, ERMP1, NR3C2, ALDH2, SRP54, ANPEP, WDR26, PARD6B, IGF1, FGFR2, TIMM17B, MIPEP, SATB2, MED31, RGS7, GPHN, PCDHA9, SLC27A2, GNB5, CHPT1, CDKL2, EEIG1, ERCC2, RRAGB, ARHGAP32, MLXIPL, SLC67A1, SLC39A4, GAL3ST1, PPP1R15A, MOAP1, CLSTN1, RIOK3, HSPA9, MCC, LEFTY1, RASL10A, TYRO3, ATP5MC3, SLBP, AP1AR, ALDH3A2, FMO4, G0S2, PLPPR1, TJP1, TACC2, TNNT2, GPRASP1, SLC16A4, SLC25A13, CYFIP2, DARS1, GHITM, SLC25A38, F3, RARA, SPRY2, CDK9, MTFR1, PAX8, SLC3A2, BANK1, DLD, FOSB, HPN, COQ7, KDM6B, ANKHD1, SMO, ARSL, CHMP1B, BTG3, PKLR, ZNF385D, MAGEL2, HSDL2, STMN1, SRGAP2, TNFSF9, ABCC6, CCNL1, CENPS, SEMA6D, PPP1R26, SPRYD7, PRLR, VKORC1, STXBP3, EIF3J, PDPR, AFP, ABCC2, PDGFA, EHF, CDK18, DIABLO, DDX25, BCAR3, YWHAZ, MSLN, PREPL, ARFGEF2, ERN1, PGM1, SOX9, KCNMB2, WWTR1, MRPL2, ALDH1B1, PTPN13, TMEM222, CTH, SGK2, ZDHHC6, SPAG5, FOLR1, VEGFA, PIERCE1, ADCY8, TRIM33, H2AJ, HSD11B2, ZMYM4, RHO, TACR3, SOBP, COPS3, SEMA4A, FOLH1, ENOPH1, ZNF10, IFT88, RANBP2, UNC5C, CES2, SLC13A2, RNF6, ADH6, TM7SF2, HYOU1, PGCKA1, FOSL2, ETNK1, PDZD2, NALF2, KRT6B, CYC1, ZNF277, TNNI1, RTF1, G6PC1, DDX46, DCTD, CDC14A, OR7A10, SERPIND1, HECW1, LMBR1L, PPM1A, SLC31A2, ANXA9, EEF1AKMT3, RNF128, KMO, RMND1, ADH5, NUP50, PPARA, DDX3X, SNX5, CREBZF, AGPAT3, AASS, PHYH, RREB1, TPD52, PEX1, MAGEA4, FABP2, IFRD1, TXN, WBP2, BCL7B, HNRNPF, PPP2R1B, MAP2K3, TULP4, PPM1B, PCMTD2, KAT5, ACOT7, CHI3L1, PGRMC1, ENPP1, ZNF134, STK24, JHY, SHANK2, ZNF331, ABHD10, CDYL, ZNF574, NDNF, CAMKMT, PLCE1, PFKFB2, FDFT1, ALDH4A1, ZGPAT, GUF1, AUH, COPS8, YOD1, GCC2, PXMP2, SDC1, PTP4A1, GLUD1, KMT2A, UBE2G1, ARL2BP, WNK1, SLC66A2, WBP11, DCP1A, CYB5A, TMX4, TLN2, IRAK3, C6, ALDH3A1, FUT3, ALB, MSRA, YAF2, MMADHC, PAQR5, SDHB, KYAT1, RARB, DTNA, PPP2R5A, ESPL1, DHX32, SLC2A2, CLSTN2, ZNF410, HRG, TMED5, CA4, ATP6V1G2, MTHFR, ACADS, BNC2, EREG, MGAT4A

Column: mmc2.xlsx-Table_S13-Unnamed_1
Genes (424): CRYL1, TXN, AUH, TSC22D3, DYSF, MAPT, PSMD2, PGM1, RPL13, HADH, SIRPA, HLA-DRA, XPNPEP2, EGFR, HLA-E, CD52, SIRT3, TERF2IP, SDHB, ACSS3, YWHAZ, ALB, NOTCH1, YTHDC2, IFITM1, PPP6C, WNK1, CCRL2, CDC14A, RPS19, ARF1, ADCY8, GNG5, RDX, PDGFRA, ISG20, GLUD1, SUOX, RAB28, ITCH, CA2, FGF1, SLC12A3, APOE, KDM6B, PRPF19, GMFG, SLC67A1, LHPP, DIABLO, AOX1, HIBCH, CEL, FABP4, CYP4A11, SNRNP70, PPP1R15A, CACNA2D1, ATP6V0B, SLC4A4, HBB, NRXN1, HCLS1, TNNT2, CDK9, PECAM1, SESN1, ACAA2, ALDH3A2, NID2, ACADS, ESPL1, CCT6B, CACNB2, PDE4B, PTPRC, SLC22A4, CSPG4, FOLR1, SERPIND1, IRS2, NR1I3, PYCARD, SLC22A8, LPIN1, RORA, KLF5, PNPLA3, S100A4, EIF6, IFI27, ERCC2, CFH, ADH5, NNT, GABRA1, DDX5, PSAT1, TRIP6, MAPK6, HLA-F, APOM, PCBP2, ACAT1, PKP4, MECOM, ALDH2, ARHGDIB, H3-3B, RARB, SHANK2, DSCAM, MYO6, DYRK1A, MAOA, CYC1, ACTA2, FOSL1, PKLR, RAB11A, TIMP2, MYL7, PPA1, TJP1, PNP, SLBP, RPL5, ACOX2, KMT2A, SOS2, TUBA1B, HCK, MRPL2, GNB2, NADSYN1, MCCC1, ELL, ACE, SPTB, WFDC2, ARFGEF2, HLA-DQB1, RFC1, PLG, LAPTM5, APOO, C6, STAU1, CD3D, PALS1, PPP2R5A, HLA-DPB1, CTH, ATP5MC3, CD34, ADK, CR2, OPA1, G6PC1, RSL1D1, SST, CD93, SLC10A2, CWC25, MAP2, SLC6A4, CYP3A7, PUM1, MYLK, PCK1, POLR2D, COL1A2, KMO, PSMB10, SIRT1, RAB5A, RRAGB, RHOC, IGF1, EHHADH, DNA2, PPP2R1B, MME, SPARC, NUP153, H2AJ, LAMA2, SERPINC1, PEMT, APEX1, SMAD4, PPP1R3C, TGS1, TWIST1, ALOX5, BST2, ARHGEF6, HLA-G, SPRY2, RANBP2, COL3A1, ADCY1, COPA, CCN2, IFI35, FGB, ARFGAP1, MS4A6A, ANGPT1, NR3C2, AFP, THBS1, BMP7, PEBP1, GPD1, IKBKB, KAT5, GK, CHRD, DLG1, C1QA, VEGFC, PHYH, DHCR7, GSTA1, COL4A1, HNRNPF, FDFT1, SLA, ATP6V1G2, RHO, DNAJC6, TLR2, FOSB, STMN1, XRCC1, APBB1, EREG, HMGCR, POLR1F, NEDD4L, IP6K2, CYP2B6, TAB2, BAIAP2, IFT88, ALDOA, FGFR2, CR1, RTF1, MSRA, OGDHL, ARG2, FZD5, PEX13, HSPA9, PTPN13, KAT2B, MYL6, ENPP1, C3, MRPL44, TREH, ACE2, PTP4A1, HDAC1, RARA, LCP2, GZMA, ECI2, STAB1, ADH6, SEH1L, PIK3CB, GNB5, GNAL, MGLL, RAB11B, CNTN1, IFITM2, HLA-C, ALDH4A1, ADAM10, ATP6V0C, WDFY3, IFI44L, COL6A3, MTHFR, KDM3A, MATK, PCCA, CDKN1A, NF1, CDH5, PROS1, ABCC2, GATA2, S1PR1, TST, SOX9, SRP54, ERCC3, MAPK10, ALDH8A1, DDX46, ETFB, C5, PIK3R3, ATP6V0A4, INSIG1, NQO1, SNX5, ANK2, CX3CR1, SOCS3, OAT, RAB11FIP3, DAP3, GCLC, TLR1, GRAP2, CASK, IFNAR2, MTHFD2, CSNK1E, SNTA1, RBP4, SDC1, IL6R, IFI16, ANPEP, ANG, AKR1A1, ADSL, HRG, MCM6, PDGFA, TIMP1, ACSM3, AGT, ITIH3, ACO2, COL13A1, LGMN, POSTN, CALB1, PPARA, AHCY, COL15A1, ACAA1, GNG11, FYN, MRPS16, VDR, CDYL, MMP7, SUN2, RIPK1, DCN, KDR, GIMAP4, PCCB, CD63, GBP2, CYP17A1, VKORC1, GPHN, PCK2, DNMT1, MLXIPL, CD53, HSDL2, WEE1, HNRNPL, ULK1, FGL2, ITGB2, CYP3A5, WBP2, ALDH5A1, AP1M2, ABCG2, CBX6, CCL5, NCOA1, SMC4, SERPINF2, HNRNPA2B1, TXNRD2, ALDH1B1, RPRD2, CLTB, CHI3L1, A2M, WWTR1, AP3B1, MPI, FOLH1, XAF1, ACAD8, GZMB, F3, PVALB, KYAT1, ARHGAP15, MYD88, CYB5A, DOCK2, DLGAP1, MAP2K3, FGR, ATP5ME, DDX3X, CASP1, ABCB1, CD48, CFB, VEGFA, PEX19, SLC2A2, ACSF2, WWOX, SLC27A2, DLD

Column: mmc2.xlsx-Table_S19-Unnamed_5
Genes (7): HDAC1, GATA2, RARA, KLF5, RORA, KMT2A, TSC22D3
